Paper: PMC8576103
Gene lists read by software from the paper's tables and supplementary files (Rummagene). Names were converted to human gene symbols, whatever the organism studied; row order is not kept.

Column: dddt-15-4469.nxml--Formula_Code
Caption: **Table 6**  Actual Drug Content of All FormulationsF1F2F3F4F5F6F7F8F9F10F11F12F13F14F15F16
Genes (10): F7, F11, F5, F3, F12, F9, F8, F10, ATP5PF, F2
